Source: Rummagene, which extracts columns of genes from supplementary tables. Genes are given as human symbols even where the study used another organism, and not in the table's order.

Genes (6): TLR1, TLR10, TLR2, TLR4, TLR6, TLR9
Column: diagnostics-15-00971.nxml-Table_2-Gene

Paper: PMC12026024
